Paper: PMC13570623
Gene lists read by software from the paper's tables and supplementary files (Rummagene). Names were converted to human gene symbols, whatever the organism studied; row order is not kept.

Column: v1.xml-Table_2-Gene
Genes (18): ABCB1, ABCG2, BMP2, CYP2C19, CYP2C9, F5, F7, FGB, ITGA2B, MTHFR, MTR, MTRR, P2RY12, PEAR1, PROS1, SERPINC1, THBD, VKORC1
